Source: Rummagene, which extracts columns of genes from supplementary tables. Genes are given as human symbols even where the study used another organism, and not in the table's order.

Genes (627): ABL1 ABL2 ACACA ACADM ACADVL ACLY ACSL1 ACTB ACTN1 ACTN2 ACTN3 ACTN4 ACTR10 ACTR2 ACTR3 ACY1 ADAM12 ADAM15 ADAM19 ADAMTS1 AFAP1 AFAP1L1 AHCY AHNAK AHSG AKAP12 AKR1B1 ALB ALCAM ALDH1A1 ALDH1A3 ALDH1B1 ALDOA ANLN ANP32A ANTXR1 ANXA1 ANXA11 ANXA2 ANXA4 ANXA5 ANXA6 AP2A1 AP2B1 APMAP APOE ARAF ARAP1 ARF3 ARF6 ARHGAP1 ARHGAP17 ARHGAP35 ARHGEF28 ARHGEF5 ARHGEF7 ARPC1A ARPC1B ARPC2 ARPC3 ARPC4 ARPC5 ARPIN ASAP1 ASAP2 ASAP3 ASNS ATAD3A ATP1A1 ATP1B1 ATP5F1A ATP5F1B ATP5PF AXL BCAP31 BCAR3 BSG BTG2 C6orf58 CALD1 CALR CALU CAP1 CAPN2 CAPZA1 CAPZB CARMIL1 CASKIN2 CAV1 CBL CBLB CCT2 CCT3 CCT7 CD2AP CD44 CDC42 CDCP1 CDK16 CFL1 CFL2 CHCHD3 CIZ1 CLIC1 CLTC CLU COL18A1 COLGALT1 CORO1A CORO1B CORO1C CORO2A CORO2B CORO6 CORO7 CORO7-PAM16 COX5A CS CSK CSRP1 CTSD CTSS CTTN CTTNBP2 CYBB CYFIP1 CYP27A1 DAAM1 DBNL DDOST DDX17 DDX28 DDX3X DDX5 DECR1 DHX30 DHX9 DIAPH1 DIAPH2 DIAPH3 DNAJC8 DNM1 DNM1L DNM2 DNM3 DNMBP DPP4 DPYSL3 DYNC1H1 ECM1 EEF1A1 EEF2 EFHD2 EGF EGFR EHD1 EHD4 EIF2S3 EIF2S3B EIF3H EIF4A3 ELP4 ELP5 ELP6 ENG ENO1 EPGN EPHX1 ERBB2 ERBB3 ERBB4 ERC1 ETF1 EVL EXOC1 EXOC4 EXOC7 EZR FAP FAS FAU FBP1 FERMT2 FERMT3 FGD1 FGG FGL2 FH FHDC1 FHOD1 FHOD3 FLNA FLVCR2 FMN1 FMN2 FMNL1 FMNL2 FMNL3 FN1 FNBP1 FNBP1L FNBP4 FSCN1 FSCN2 FSCN3 FUBP1 FUS FXR1 G6PD GAB1 GAPDH GAS2L1 GAS6 GDF15 GDI2 GLIPR2 GNAI2 GNB1 GNL3 GOT2 GPI GPN1 GRB2 GSN GSS GSTA1 GSTP1 GTSE1 HADHA HADHB HBEGF HCK HDAC6 HGF HGS HK3 HMMR HNRNPA1 HNRNPA3 HNRNPC HNRNPD HNRNPH1 HNRNPK HNRNPL HNRNPM HNRNPU HNRNPUL2 HRH4 HSD17B11 HSD17B12 HSD17B4 HSP90AA1 HSP90AB1 HSP90B1 HSPA1A HSPA1B HSPA5 HSPA8 HSPA9 HSPB1 HSPD1 HTRA1 HYAL1 HYAL2 ID1 IDH1 IGF2BP1 IGF2BP2 ILF2 ILK IMMT INF2 IQGAP1 IQGAP2 IQGAP3 IRF2BP1 ISOC1 ITGA1 ITGA10 ITGA11 ITGA2 ITGA2B ITGA3 ITGA4 ITGA5 ITGA6 ITGA7 ITGA8 ITGA9 ITGAD ITGAE ITGAL ITGAM ITGAV ITGAX ITGB1 ITGB1BP1 ITGB2 ITGB3 ITGB4 ITGB5 ITGB6 ITGB7 ITGB8 ITGBL1 KATNA1 KATNB1 KCNAB2 KCTD10 KCTD3 KDR KHSRP KIF2C KLF13 KRT10 KRT18 KRT8 KRT80 LACTB LAMTOR1 LAP3 LARP4 LASP1 LCP1 LDHA LDHB LEMD2 LGALS3 LGALS9 LIMCH1 LIMK1 LIMK2 LMLN LMNA LMNB2 LOC107987067 LPL LSP1 LTA4H LUM MACROH2A1 MAGEC1 MAP4 MAP7 MAP7D3 MAPK1 MAPK14 MAPKAPK5 MATR3 MDH2 MET MGA MIB1 MICALL1 MIDEAS MMP13 MMP14 MMP2 MMP9 MNDA MRE11 MSN MVB12A MVP MYADM MYH9 MYL6 MYO10 MYO1F MYOF NAP1L1 NAP1L4 NASP NCK1 NHSL3 NID1 NME1 NONO NOX1 NOXA1 NOXO1 NPM1 NUDT5 NXN OXSR1 PABPC1 PACSIN3 PAICS PAK1 PAK2 PAK3 PAK4 PAK5 PALMD PCBP1 PCBP2 PCNA PDCD6IP PDGFRA PDIA3 PDIA4 PDIA6 PDLIM1 PDLIM3 PDLIM4 PFN1 PGAM1 PGD PGK1 PGLYRP2 PHACTR4 PHB1 PHB2 PHLDB1 PHLDB2 PICALM PIK3CA PIK3CD PIK3R1 PIP5K1A PKD1 PKM PKP3 PLAUR PLEKHA5 PNP PODXL POM121 POSTN PPFIBP1 PPP1CA PPP1R18 PRDX1 PRDX2 PRDX4 PRDX6 PRKCA PRKDC PRPF19 PRPF40A PRPS2 PSMA2 PSMC3 PSMD12 PSME3 PTBP1 PTK2 PTPN1 PTPN6 PXN RAB10 RAB40B RAB5C RAB8A RAC1 RAC3 RALY RAN RAPH1 RASAL2 RBMX RCC2 RHO RNF34 RNH1 ROCK1 ROCK2 RPIA RPL11 RPL12 RPL13 RPL22 RPL23A RPL24 RPL26 RPL29 RPL3 RPL30 RPL34 RPL35 RPL36 RPL6 RPL7 RPL8 RPLP0 RPN1 RPS11 RPS13 RPS15 RPS15A RPS17 RPS18 RPS19 RPS2 RPS27 RPS3 RPS3A RPS4X RPS6 RPS6KA4 RPS7 RPS8 RPS9 RPSA RTN4 S100A4 S100A6 SACK1G SAMD1 SAMHD1 SARS1 SCN5A SCN8A SDCBP SEPTIN11 SEPTIN2 SEPTIN7 SEPTIN9 SERBP1 SERPINE1 SF3B3 SFPQ SFXN3 SH3D19 SH3KBP1 SH3PXD2A SH3PXD2B SHC1 SHKBP1 SKIL SLAIN2 SLC16A3 SLC1A5 SLC25A1 SLC25A24 SLC25A3 SLC25A5 SLC25A6 SLC3A2 SLC7A5 SLC9A1 SNAP23 SND1 SPANXA1 SPANXB1 SQOR SRC SRGAP1 SRP14 SSBP1 STIP1 STMN1 STX4 SVIL SYDE1 SYNCRIP SYNJ2 SYNPO TAF7 TALDO1 TCP1 TECR TFAP2A TGFB1 TGFBI TGM2 THBS1 TJP1 TJP2 TKT TLN1 TLN2 TM4SF5 TMEM33 TNC TNF TPI1 TPM2 TRAP1 TRIM28 TRIO TRIP10 TRMT6 TUBA1A TUBB TUBB2B TUBB3 TUBB8 TUBG1 TUBGCP2 TUBGCP3 TUBGCP4 TWIST1 UMPS USP15 VAMP7 VAPA VASP VAT1 VCL VCP VDAC1 VDAC2 VEGFA VIM WAS WASF1 WASF2 WASF3 WASL WBP4 WDR1 WIPF1 WIPF2 WNT5A WTAP XRCC5 XRCC6 YBX1 YWHAB YWHAE YWHAG YWHAQ YWHAZ ZC3HAV1L ZNF598 ZYX
Column: 41419_2023_5769_MOESM5_ESM.xlsx-Merged_list_exp_reviews-Gene_name
Caption: we compiled a list of proteins associated with invadopodia structure and functionality (Supplementary Table **S7**)  Supplementary Table S7

Genes (457): ABCC3 ABCC6 ACOT1 ADAM8 ADAMTS14 ADAMTS7 ADAMTSL2 ADCK1 ADGRF4 ADGRL3 ADRA1B AHNAK2 AHRR AIM2 AKR1B10 ALDH1A3 ALDH3A1 ALDOC AMPD3 ANGPTL2 ANXA10 ANXA9 APCDD1L APOBEC3F APOBEC3G APOL1 AQP1 AREG ARHGAP28 ARHGEF37 ARMC12 ARRDC3 ARSI ASB2 ATP8A1 ATP9A ATXN1 B3GALT4 B3GNT3 B4GALNT3 BAIAP2L2 BAIAP3 BCL3 BHLHE40 BMF BTBD8 BTN3A1 BTN3A3 C10orf90 C1QTNF6 C1RL C2orf72 C9orf152 CA11 CA12 CA9 CACNA2D4 CACNG7 CADM1 CALHM2 CALHM3 CAMK2A CAPN11 CAPS CARD6 CASTOR1 CCDC88B CCNG2 CCR1 CD14 CD24 CD96 CDC42BPG CDK5R2 CFAP96 CFB CFP CLDN2 CLIC3 CLU CMKLR1 CNFN CNIH3 COL15A1 COL6A3 COL9A3 CPEB2 CREG2 CRLF2 CRTAM CSF1R CSF3 CST1 CST2 CST4 CTHRC1 CTSO CX3CL1 CXXC4 CXXC5 CYP1B1 CYP39A1 CYTH4 DDIT4 DDR1 DENND6B DEPP1 DHRS3 DNAAF11 DNAH1 DNAH11 DPYSL3 DYRK1B EBI3 EDA EDNRA EEIG1 EFNB3 EGLN3 EGR2 EHD3 EPHB6 EPOR EPPK1 EREG ESPN ETV1 ETV7 FAM43A FANK1 FAXDC2 FBXL20 FBXO2 FBXO32 FCGBP FIBCD1 FMO4 FOLR1 FOXO4 FOXQ1 FPR1 FRK FSCN2 FSIP2 GABARAPL1 GAL3ST4 GALNT12 GARIN1A GASK1B GBP2 GBP4 GFPT2 GIPR GJB2 GOLGA7B GPC5 GPER1 GPR153 GPR55 GPR68 GPRC5C GSN HAS3 HBP1 HECW1 HES2 HID1 HLA-DMA HLA-DMB HLA-DOA HLA-DPA1 HLA-DPB1 HLA-DRA HLA-F HMCN1 HOXA13 HPGD HR IER5L IFI44L IL18R1 IL22RA1 IL4I1 INHA INSYN2A IQGAP2 IQSEC2 IRF2BPL IRX5 ISG20 ITGA1 ITGA10 ITGA2 ITGB8 JUP KCNN4 KIAA1217 KLF9 KLHDC9 KLHL24 KLHL3 KLHL4 KNDC1 KRT15 KRT86 LAPTM5 LBH LCA5 LCTL LFNG LGALS12 LGALS9 LHPP LIPG LIPH LMF1 LNX1 LONRF2 LRP1 LRRC75B LTBP1 LTBP3 LYPD3 MALL MAML3 MANSC1 MAOB MAPK8IP2 MARCKSL1 MAST4 MB MDFI MEF2C MINDY1 MLXIPL MMP11 MMP9 MR1 MUC1 MX1 MX2 MXD4 MYH15 MYO15B MYO1F NAALADL2 NAT16 NAV1 NBEA NCOR2 NDP NDRG1 NDST3 NEBL NECTIN1 NHSL2 NIM1K NOL4L NOX5 NRG2 OAS2 ODAD1 OLFML2A ORAI3 OTUB2 P2RX6 P2RY6 P3H4 PAK6 PAPPA PBXIP1 PCDH18 PCDHB10 PCDHB11 PCDHB14 PCDHB7 PCDHB8 PCDHB9 PCDHGA2 PCDHGA4 PCDHGB6 PCDHGC5 PDE4B PDGFRB PDK4 PECAM1 PFKFB4 PHYHIP PI16 PIGZ PIK3C2B PIK3IP1 PIP5KL1 PLAAT4 PLEKHB1 PLEKHG4B PLIN4 PLXDC1 PLXNA4 PNRC1 PODNL1 PPARGC1A PPFIA4 PPIL6 PPP4R4 PRICKLE2 PRLR PROM2 PROX1 PRSS2 PSAPL1 PSD4 PTGFRN PTK2B PTPN22 PTPRH PTPRU RAB31 RAB37 RAB3D RAB7B RAPGEF4 RASD1 RASD2 RASSF10 RASSF2 RASSF4 RBM47 RCAN2 RCOR2 REEP2 RGS14 RIMKLA RIPK4 RNF122 RNF128 RTL9 SAMD9L SBK3 SCN1B SCNN1A SECTM1 SEPTIN4 SERPINA1 SERPINA5 SERPIND1 SERPINF2 SESN3 SETBP1 SH3TC1 SHC3 SHH SHISA4 SHROOM2 SLC2A10 SLC2A12 SLC37A2 SLC44A5 SLC45A1 SLC47A1 SLC67A1 SLC6A9 SLCO4A1 SLFN5 SLITRK6 SMIM14 SNCG SNED1 SOCS1 SOD3 SORL1 SOX4 SPAG4 SPDEF SPINK4 SPOCK1 SPOCK3 SPON2 SPTB SSPN SSTR2 ST3GAL5 ST6GAL1 ST6GALNAC2 ST8SIA4 STAG3 STC1 STON2 SUFU SYT11 SYT12 SYT2 TBXAS1 TCN1 TCN2 TEF TENT5C TET1 TFF1 TFF2 TFF3 TGM5 THBS2 TIMP4 TLR6 TM7SF2 TMCC3 TMEM163 TMEM229B TMEM8B TMPRSS2 TNC TNFRSF10C TNFRSF9 TNFSF10 TNFSF13B TNFSF15 TNIK TNS4 TNXB TOGARAM2 TP53INP1 TRANK1 TRIB2 TRIL TRIM22 TRIM29 TRPV2 TRPV4 TSC22D1 TSPAN15 TTLL1 TUBA1A UBA7 VASH1 VAT1L VCAM1 VEGFA VPS37D VSIG1 VSTM2L VWA1 VWA2 VWA5A WFDC3 WNT7B WNT9A YPEL3 ZCCHC24 ZFHX2 ZG16B ZMIZ1 ZNF365 ZNF385A ZNF467 ZNF608 ZNF713
Column: 41419_2023_5769_MOESM8_ESM.xlsx-Sheet1-siYT_up
Caption: both the proteomic and the transcriptomic lists of differentially affected invadopodia-related proteins (Supplementary Table **10**)  Supplementary Table S10

Genes (36): ADAMTS1 ADAMTS6 ADM ANKRD1 BDNF CCN1 CD177 CLIC5 CPED1 DAW1 EDN1 F3 FAM24B FAT3 GNG13 HAS2 HOXB8 IL12A ITGBL1 KIF17 KRT34 KRTAP2-3 MUSK NEGR1 PDE1C PLAC8 RBM24 RIMS2 S1PR1 SEMA3E SHOC1 SNAPC1 TGFB2 TMEM236 TNFRSF11B YAP1
Column: 41419_2023_5769_MOESM8_ESM.xlsx-Sheet1-siYT_down
Caption: both the proteomic and the transcriptomic lists of differentially affected invadopodia-related proteins (Supplementary Table **10**)  Supplementary Table S10

Genes (20): C1RL CA9 CALHM3 CAPN11 CSF1R CYTH4 DNAH1 FSIP2 INSYN2A MYH15 NCOR2 NRG2 PI16 PROM2 PTPN22 SLC45A1 SNCG TIMP4 TLR6 TRPV2
Column: 41419_2023_5769_MOESM8_ESM.xlsx-Sheet1-siY_up
Caption: both the proteomic and the transcriptomic lists of differentially affected invadopodia-related proteins (Supplementary Table **10**)  Supplementary Table S10

Genes (9): ADM EDN1 FAT3 HAS2 KIF17 S1PR1 TMEM236 WTIP YAP1
Column: 41419_2023_5769_MOESM8_ESM.xlsx-Sheet1-siY_down
Caption: both the proteomic and the transcriptomic lists of differentially affected invadopodia-related proteins (Supplementary Table **10**)  Supplementary Table S10

Genes (44): ABCC3 ACOT1 ADAMTS14 ADGRL3 APCDD1L ARHGEF37 ASB2 BACH2 CALHM3 CLDN2 COL5A1 COL6A3 CSF1R CST2 ELAPOR1 FSIP2 GASK1B GBP4 GPR68 INSYN2A KCNK2 MALL MMP11 NDP NRG2 PAPPA PLEKHG4B PLXDC1 PRSS2 PTGFRN PTPRU SAMD9L SCN1B SHROOM2 SLC45A1 SNCG SYT2 THBS2 TIMP4 TLR6 TMEM229B TNFSF10 TTLL1 VAT1L
Column: 41419_2023_5769_MOESM8_ESM.xlsx-Sheet1-siT_up
Caption: both the proteomic and the transcriptomic lists of differentially affected invadopodia-related proteins (Supplementary Table **10**)  Supplementary Table S10

Genes (9): ADM ANKRD1 HAS2 IL7R KIF17 MUSK PDE1C S1PR1 WWTR1
Column: 41419_2023_5769_MOESM8_ESM.xlsx-Sheet1-siT_down
Caption: both the proteomic and the transcriptomic lists of differentially affected invadopodia-related proteins (Supplementary Table **10**)  Supplementary Table S10

Genes (9): ADAM19 AKAP12 DIAPH2 GSN IDH1 ITGB5 MMP14 SERPINE1 SH3PXD2A
Column: 41419_2023_5769_MOESM6_ESM.xlsx-9_proteins-Gene_names; 41419_2023_5769_MOESM6_ESM.xlsx-9_proteins-Unnamed_4
Caption: adhesion and organization of the actin cytoskeleton (see Figs. 6, 7 and Supplementary Table **S8**)  Supplementary Table S8

Genes (16): APIP F11R FBXO28 GGA2 GNA15 MARS2 MBD1 MBNL2 MISP MPDZ MRPL40 RAB31 RALGAPB SNX18 UGCG ZNF346
Column: 41419_2023_5769_MOESM4_ESM.xlsx-siC_vs_C-Gene_names
Caption: pronounced effect was detected upon co-knockdown of YAP + TAZ (94 proteins, Supplementary Table **S6**)  Supplementary Table S6

Genes (29): ACTBL2 ARGLU1 CCDC71 CCN1 CKLF ELL GM2A GNA15 GNAQ GPX4 H2BC1 IL10RB ITGB5 MISP NOCT PIR PLEKHF2 PLOD2 PMEPA1 PSD3 STK39 SYAP1 TRIM26 TSC22D2 UGCG USP11 YAP1 ZBTB7A ZNF346
Column: 41419_2023_5769_MOESM4_ESM.xlsx-siY_vs_siC-Gene_names
Caption: pronounced effect was detected upon co-knockdown of YAP + TAZ (94 proteins, Supplementary Table **S6**)  Supplementary Table S6

Genes (27): ABHD17A CCN1 CYP1B1 ELL FBXO28 FSTL1 GPRC5A ITGB5 MAFG MBD1 MEAF6 MISP NAV1 NDUFA5 NME6 OSBPL11 PIR PLEKHF2 RBMX2 SLC7A6 TMEM163 TNFSF10 TOLLIP UBP1 UGCG VPS36 ZWILCH
Column: 41419_2023_5769_MOESM4_ESM.xlsx-siT_vs_siC-Gene_names
Caption: pronounced effect was detected upon co-knockdown of YAP + TAZ (94 proteins, Supplementary Table **S6**)  Supplementary Table S6

Genes (93): ACSS2 ACTR8 ADAM19 ADAM8 ADRB2 AHR AJUBA AKAP12 ALDOC ANKRD52 APOL2 ARGLU1 CCN1 CCN2 CD74 CDC20 CDC42EP3 COL6A1 CRIM1 CST3 CYP1B1 DIAPH2 DSTN DUSP4 ECSIT ELL ETS1 EXOC6B F3 FBXO28 FRMD6 FSTL1 GFPT2 GLRX GM2A GNAQ GPRC5A GSN H6PD HEATR6 HJURP HMGCS1 IDH1 IFRD2 IL10RB ITGB5 ITM2B ITM2C LAMA5 LRP10 MARCKSL1 MBD1 MBLAC2 MISP MMP14 MRPL40 MRPS12 NDRG1 NEDD4L NGFR NOCT NPC2 PAWR PFKFB4 PIR PKP2 PLEKHF2 PLXNA1 PMEPA1 POGK PROSER2 PSMB9 PTX3 PXK RAB31 SEPTIN6 SERPINE1 SH3PXD2A SLC7A6 SNAPC1 STEAP3 SVIP SYNE1 SYTL3 TGFB2 THBS1 TIMP3 TMEM163 TNFSF10 TRAF1 TRMT1 WDR76 YAP1
Column: 41419_2023_5769_MOESM4_ESM.xlsx-siYT_vs_siC-Gene_names
Caption: pronounced effect was detected upon co-knockdown of YAP + TAZ (94 proteins, Supplementary Table **S6**)  Supplementary Table S6

Paper: PMC10130049
